Paper: PMC5406893
Source: Rummagene, which extracts columns of genes from supplementary tables. Genes are given as human symbols even where the study used another organism, and not in the table's order.

Column: 13073_2017_429_MOESM4_ESM.xlsx-Sheet1-Table_1_20_gene_AKT_signature
Caption: between pathway activation estimates for all GFRN signatures and appropriate downstream pathway proteins [13, 72–7**4**]  Optimized gene lists for the AKT, IGF1R, BAD, EGFR, HER2, KRAS, and RAF1 signatures. (XLSX 30 kb)
Genes (724): CFB, CYRIA, FGFBP2, FIBCD1, TMEM50B, LCE1E, SSR3, CACYBP, CACHD1, PNMA2, DNAJB1, MRPS2, SCD5, BAD, RAB30, DHRS9, NFKBIZ, RASD1, PCK2, SLC35D4, PLA2G7, CCL26, SLC30A10, ICAM1, PTPRE, CYB5R2, IER3, NOTCH1, MT1G, ENGASE, ISG20, ZPLD1, HSPA1A, DIRAS3, ZBED2, ASAP3, CMC2, SRRM3, LRAT, LIF, BMP5, S100A7, HID1, SOX6, GJB4, GDF15, CALHM5, SFRP1, BIRC3, S100A1, PDK4, CITED2, CHAC1, ERRFI1, LXN, AMOT, RBBP8, MBLAC2, NTSR1, RASSF8, ST6GALNAC5, PWWP3B, NOCT, CCNB1, KCNJ15, NIFK, NFKBID, DIO2, ETV7, HSP90AA1, CYFIP2, GRAMD2A, CCL28, CSGALNACT2, DDIT3, ALDH1A3, IL7R, STON1, NME4, BCO2, INPPL1, SOD2, RHCG, SLC47A2, SLC16A9, KCNN4, BOLA3, SLC1A1, SDR16C5, SEMA5B, CA9, LY6K, LTF, KLF2, TNFRSF11B, GAPDH, LY6D, EGLN3, ZFAND2A, TNNI2, FOS, DEDD2, ZNF217, NTN1, UFSP1, IL33R, PIK3R3, TLR2, TNS3, UBALD2, PAEP, CCL20, LYRM4, RAF1, CCNE1, HSPA5, PADI1, OTUD1, AKT1, ACP7, MT1E, BCAS4, VGLL3, APOBEC3A, AIMP2, MAP3K14, C11orf24, PEG10, SLC34A2, CXCL17, RUBCNL, LIMCH1, HPSE, COL1A1, CCL2, RAC2, FICD, TLR1, ZNF593, GABRA2, SPRY2, TIAM2, CRYAB, ITGB7, CKS2, MT1X, PRDM1, CXCL3, TMEM158, HSPB8, CYP4F22, AGR2, RECK, MITF, PLK2, MORC4, PLA2G4E, ZNF165, HAS2, EVA1A, DEPP1, SERPINB13, SRMS, BST2, EEF1A2, TTC9, EPSTI1, CDT1, DAPK1, GCNT2, S100A9, LY6H, CLEC2D, DLX3, UBC, SESN2, CALB2, OGFRL1, KRT85, SNTB1, FDXR, PDGFB, MAFF, GAB2, NAV2, USP2, MAP1B, PSAT1, SYT12, KRT4, ANXA6, ASNS, TRIM6, SLC26A9, KLHL24, RPP40, SOSTDC1, MMP3, BMP2, KLK6, TRIM22, HSPD1, BMF, STC2, ASPRV1, STEAP4, PRDM8, RAD51AP1, EVA1C, NATD1, KRT81, IGF1R, CCDC117, ALDH1B1, SERPINB1, CRHR1, FOSB, AQP5, COQ2, PLA2G4C, LCE3D, GPATCH4, CLEC2B, SYTL5, MICB, GREM1, PI15, ADM, ARHGAP24, RASSF6, CXCR1, SNX9, WARS1, CD55, DNAJB4, ITGB3, MYO18B, TGM2, IER5, ADISSP, PLEKHS1, BCORL1, SERPINB3, ATF3, BBOX1, CYP1B1, KRT23, FAM216A, GLYATL2, BPGM, ID4, DCLRE1B, DNAJC6, LBH, DNER, CDC20, ATP12A, EGR1, ERBB2, SLC8B1, CXCL8, LSM2, DUSP5, MYL9, SYTL2, SPX, KANK4, RFC3, MT2A, TRPV3, POLR3K, COBLL1, ADM2, FILIP1L, ARHGAP25, CHCHD3, SPRR1A, PNLDC1, RLBP1, CEACAM3, PIK3C2B, UBB, ZC3H12A, NKD2, WNT7A, DACT1, FBXW7, LZTS1, LAMP3, FOXQ1, SPINK6, PLAUR, ALOXE3, LOXL4, ESR1, ODAPH, C15orf62, PMM2, PARP9, CEACAM6, GSDMB, TAGLN3, SH3BGR, PPAT, SYBU, INSR, POLR3H, CLTRN, CXCL6, KRT80, LRRC8C, SLIT2, MAOA, IRAK2, NEK6, GRB7, HS6ST1, CLU, PCGF3, NEFL, ZSCAN31, DERL3, IL23A, LCN10, TNFAIP2, PITPNC1, CORO6, OXTR, COA4, SLC5A1, WNT4, TMT1B, PPP1R15A, RB1CC1, DUSP2, ABCG1, CNFN, ZNF608, MARVELD3, MTSS2, MAP2K3, ANPEP, IFRD1, PRR9, FKBP4, IFIT1, STARD13, CCL24, GJB2, FERMT3, SRM, ULK1, NGEF, STC1, CXCL2, PTX3, HSPH1, CDSN, KRAS, CMSS1, ABTB2, EFNA5, ALPP, CHRNA9, GDNF, DNAJA4, CDK4, TTYH2, VIM, SPRR3, NECAB2, GSDMC, ARC, LYPD5, IGSF23, OLFM4, DCLK1, SAMD11, SOWAHB, PAICS, SBSN, COQ8A, POLR3G, OPCML, VAV3, PI3, SAA1, CLDN7, SSBP2, EGFR, ANKRD1, DLC1, GPRC5A, DUSP6, EDN1, CXCL1, ISCA1, SGPP2, SYNM, HMGA2, CTH, TMEM45B, SOCS3, CRTAM, GBP1, NIP7, NAP1L2, PKIB, KLHDC7B, IGFBP5, ID2, STRA6, HYAL1, SCNN1D, SPRY4, ZDHHC14, SLC7A11, MMACHC, TMED2, ZNF711, FERMT1, WNT9A, ARRDC4, S100P, SDF2L1, TFAP4, PRPS1, CD180, MALL, SPP1, ULBP1, MCM5, IL17C, EMP1, GUCY1B1, CD24, RRS1, PDZK1IP1, FIGN, NAV3, BID, ACTBL2, OSR1, IFITM10, CCN2, ZNF761, SLCO4A1, ETV1, TMPRSS4, SEMA6C, PYCR3, SLC25A15, WDHD1, SEL1L, B3GNT3, TMT1A, BHLHA15, CYB5B, DIO3, CA2, EGR3, ANGPTL7, HSPB2, CLDN10, KMO, WNT7B, CNNM3, DCTPP1, FBXW10B, CHST6, MAP3K7CL, RORB, TIPIN, FGF1, RRM2, NPM1, TUBA1B, MAL, SH2D2A, SLC10A6, G0S2, PTPN22, ETV5, DKK1, GM2A, PLAU, CALB1, ENDOU, HSPA1B, TMEM163, TOMM20, DUSP1, DDR2, TSPYL2, TMEM121, ITGA2, GABRE, GASK1B, C10orf67, LRRC56, LHFPL2, EGFL6, ARHGAP19, GDF6, ERG28, FSTL4, LCN2, DAB2, INHBA, PDIA4, CYLD, HSP90B1, LCE1C, PPP1R3C, RND1, NEFM, DUSP8, IFI27, HBEGF, SATB1, HSPB3, DDIAS, PCDH19, SBSPON, THEM4, KCNJ5, PTGES, KIT, CMKLR2, CARD11, CCN5, SYNE3, USH1G, NPTX1, ODC1, ORC6, CA6, CCNP, SAA2, EPHA3, RTKN2, PPIF, RAPH1, PAQR7, MPV17L2, MGARP, CGAS, BRD3, SHF, HMOX1, SLC16A14, ELF3, CXCL12, FLNC, GBP6, MYO5C, SPINK1, PMP22, NCF2, HERC5, HSD17B11, FBXO32, LIX1L, NOX5, LCE1F, LCE3E, PROM1, SPRR2D, PER3, NYNRIN, CCNA1, PRMT3, TMCC2, TCF4, RHOB, ADGRF1, SLC9A2, TUBA1C, NOP16, BEX1, ROBO4, WFDC3, NETO2, CSRP2, CRELD2, TNFSF14, RASD2, GLRX, CDC6, SCNN1G, GDF5, MMP7, PER1, ADAM8, PRSS22, IVL, MTUS1, SORD, CEACAM1, IFI6, HERPUD1, RFLNB, APOA1, FNIP2, KRT18, NME1, SSTR1, RUVBL1, FBXO16, EDNRA, CLDN4, MRPS12, MRPL12, TENM2, S100A4, HYOU1, PLLP, IRF1, CYCS, SACK1A, ABHD4, ELK3, BMP6, ACSL1, PGGHG, ATG16L1, ATOH8, IFITM1, EVPLL, ERO1B, GLCCI1, FBXW10, IGFBP3, TRAFD1, BMP4, KRT86, BAMBI, ZNF488, CES3, EPGN, LGR5, DNAJB9, SLC25A10, PRADC1, PLD6, B3GNT2, COA7, DNAJA1, SLC2A12, SPRR2A, MGAT4A, IL17RB, ANGPTL4, MCTP1, RRP9, EPHA4, SMO, IL6R, IL34, TOMM5, BBC3, CEMIP, SOX8, PDK1, ETS1, HSPA6, TGFA, WHRN, RAD23A, PPBP, SMOX, LRRN1, AKAP12, HSPA8, SOCS1, NUCB2, RRAD, ACKR3, ALDH1L2, FAM25A, ABCA1, RASA3, EGFLAM, SULT2B1, TENT5B, UQCC3, HSPE1, BAG3, RWDD2B, APCDD1, PDZD2, RARB, PAQR5, SERPINB2, PDSS1, PGF, SHC4, LYAR, IFI44L, GRHL3, ABCB1, FOSL2, STIP1, DLL1, COTL1, RGS2, GSR, TMCC3, GAL, TP73, PLEKHA6, PLSCR4, CD248, DNAJC3, PTAFR, SLC27A2, CEMIP2, NUCLEOLIN, CHORDC1, SREK1IP1, ANO1, PCYOX1L, CXCL5, ABHD3
